Paper: PMC3548429
Source: Rummagene, which extracts columns of genes from supplementary tables. Genes are given as human symbols even where the study used another organism, and not in the table's order.

Column: v1.xml-Table_1-Gene
Genes (7): ARL4A BLM PMS2 PPP1R12C RHOJ RND2 SMARCE1
